Paper: PMC9525722
Gene lists read by software from the paper's tables and supplementary files (Rummagene). Names were converted to human gene symbols, whatever the organism studied; row order is not kept.

Column: 41401_2022_877_MOESM1_ESM.xlsx-Sheet1-Antibody
Caption: min with the cell lysate. The protein concentration was measured using the BCA method (P00**1**)  Supplementary Table S1
Genes (7): AKT1 GAPDH HSF1 NPPA NPPB PECAM1 VEGFA
